Paper: PMC5085607
Source: Rummagene, which extracts columns of genes from supplementary tables. Genes are given as human symbols even where the study used another organism, and not in the table's order.

Column: elife-18296-fig6-data2.xlsx-Figure_6_-_soure_data_2-Unnamed_1
Caption: for substrates of aurora kinases, including PLK1 as a negative control for Vif-specific effects (**Figure 6—source data 2**)  Previously reported AURKA, AURKB and PLK1 targets.AURKA, AURKB and PLK1 targets were manually curated from the literature. Peptides listed overlap reported sites of phosphorylation by AURKA, AURAKB or PLK1, or are the only phosphopeptide identified from a protein known to be phosphorylated by one of these kinases, but at an unknown site. Peptides where the identified phosphorylation site explicitly matches the one reported are plotted in Figure 6E (blue shading; excluded peptides highlighted in red text). Studies cited: (Asano et al., 2013; Dephoure et al., 2008; Hengeveld et al., 2012; Kettenbach et al., 2011; Santamaria et al., 2011; Welburn et al., 2010; Yu et al., 2005).DOI: http://dx.doi.org/10.7554/eLife.18296.021
Genes (57): SHCBP1, HMGN5, HMGCS1, COPS8, LEMD3, ARHGEF2, GTF2I, RBM3, CAD, RACGAP1, CNOT12, LRRC59, CBX5, TPX2, DNTTIP2, SSR1, DDX3X, PCF11, MAP4, CETN2, HERC1, SLBP, TTK, CDCA3, ATR, UBE2J1, RIOK2, DLGAP5, ORC3, NRDC, BUB1B, PHF6, ZCCHC17, DDX10, PAX6, MCM7, TP53BP1, TRIM28, CDK5RAP2, DUS3L, CDC27, KNL1, KIF4A, PDCD11, SNX3, SNX1, ANAPC1, NUMA1, STMN1, CHD4, MYBBP1A, VIM, SUPT6H, BRWD1, TOP2B, PPP1R8, SNX2

Column: elife-18296-fig2-data1.xlsx-Cluster_1-Unnamed_1
Caption: of all proteins in clusters #1–4, including validation time course data, are available in **Figure 2—source data 1**  Clusters #1–4 summary proteomic data.Spreadsheet of all proteomic data for proteins in clusters #1–4. Each cluster is represented by a single worksheet, with proteins ranked according to the hierarchical cluster analysis shown (Figure 2A) and protein abundance depicted on a colour scale (red = downregulated; green = upregulated). As well as data from the TMT-based proteomic time course experiment (Figure 1 and Figure 1—source data 1), additional data from the SILAC-based proteomic validation (Figure 2C and Figure 2—figure supplement 1A) and TMT-based single timepoint experiment (Figure 4A and Figure 4—figure supplement 1A) are also included. The number of unique peptides is shown for each protein (TMT experiments) and each timepoint (SILAC experiment). q values for the TMT-based single timepoint experiment were determined using Limma with Benjamini-Hochberg adjustment for multiple testing, with q values < 0.01 highlighted in gold.DOI: http://dx.doi.org/10.7554/eLife.18296.008
Genes (29): IGSF8, PHACTR4, FMR1, PRSS21, RRM1, PCLAF, AAGAB, ORC6, RRM2, TYMS, PPP2R5D, SLC29A1, PPP2R5C, PPP2R5A, PYROXD1, ATAD2, APOBEC3C, CD4, NECTIN1, PPP2R5E, SLC38A1, TCF12, SPN, DDX21, REPIN1, ARL4C, PPFIA1, PPP2R1B, CCP110

Column: elife-18296-fig2-data1.xlsx-Cluster_2-Unnamed_1
Genes (59): MYB, ISG20L2, TAF1C, CCDC137, TCEA3, ZNF444, UTP20, UTP25, SLC7A1, NOP14, HLTF, SLC19A1, TFAP4, DDX31, NTHL1, NOL7, CD320, TARBP1, SPRY1, CDK4, SHQ1, GEMIN8, SMN1, ATF1, ALMS1, AKAP1, SINHCAF, MAZ, NKX2-5, DCAF1, TENT4B, UTP11, DCAF13, KLF16, GEMIN7, DNTTIP2, RBIS, RRP36, UNG, KIF18B, TIMM17A, NSUN5, ETS1, CDCA5, GNL3L, ZNF593, PYCR2, ZBTB11, CBFA2T3, DUSP11, RPL22L1, FTL, RRP8, UTP14A, KNOP1, IGLL1, SENP1, MRFAP1, GPATCH4

Column: elife-18296-fig2-data1.xlsx-Cluster_3-Unnamed_1
Genes (29): CKAP2L, ANLN, PRR11, MSRB2, IDI1, ANTXR2, IREB2, GTSE1, KIF11, TACC3, HLA-E, CDK17, TXNDC9, HSD17B7, HMGCS1, FDFT1, CCNB1, ITM2C, PLK1, CDCA3, HMMR, AURKA, CTNNB1, TOP2A, SACK1D, CKAP2, PRC1, ARMCX3, SGO2

Column: elife-18296-fig2-data1.xlsx-Cluster_4-Unnamed_1
Genes (48): NMNAT1, ARL15, ARPP21, GZMA, LRRC58, GSTM2, TJP2, EXOG, CLIC4, FERMT2, SYVN1, DMXL2, AKR1C1, RETSAT, HTATSF1, TPMT, NEDD4, SFXN3, RASSF2, NAT1, PTRH1, ASRGL1, SLFN5, ZFYVE16, PIK3CG, MAP1A, TP53I3, CAPG, CYB5R1, GDPD1, ITGA6, GSN, MAN2B1, CASTOR2, TDRKH, UBE2H, STAP2, TAX1BP3, ZNF428, HPCAL1, TNIK, PRCP, GBP5, MLLT11, ERAP1, MTHFR, ARSA, TUBA8
